Paper: PMC6267061
Source: Rummagene, which extracts columns of genes from supplementary tables. Genes are given as human symbols even where the study used another organism, and not in the table's order.

Column: 13073_2018_597_MOESM2_ESM.xlsx-S4-Overlap
Caption: without entinostat, we also investigated three Myc gene signatures which represents Myc signaling: MYC.1PFDR_UP [**2**]  Table S1. Genes in mouse and human version of Myc signatures. Table S2. A. Upregulated and downregulated genes with FDR of 0% in SAM analysis. B: Entinostat signatures. Table S3. The changes in tumor size of MMTV/Neu tumors treated with entinostat. Table S4. 83 genes which significantly decreased at gene expression and copy number levels with q-value 0% by SAM analysis comparing the untreated samples and the samples resistant while on entinostat. Table S5. Multivariate analysis of each Myc signature accounting for clinical features in METABRIC. (XLSX 74 kb)
Genes (70): ADPRS, ALDH4A1, ATAD3A, CAP1, CDCA8, CEP85, COL9A2, CTNNBIP1, DFFA, DMAP1, DNAJC8, ELOA, EPS15, EXOSC10, GNB1, HECTD3, HP1BP3, INPP5B, JAK1, JUN, KDM4A, KIF1B, KLHL27, KPNA6, LDLRAP1, LEPROT, MACO1, MLLT3, MPDZ, MYSM1, NCDN, NECAP2, NFIA, NFIB, NFYC, NRDC, OSBPL9, PALM2AKAP2, PAQR7, PDIK1L, PEX10, PPIE, PPP1R8, PRKCZ, RAD54L, ROR1, RRAGC, SCMH1, SCP2, SDHB, SLC6A9, SMC2, SSBP3, STK40, SYF2, TAF12, TMCO4, TMEM50A, TRAPPC3, TRNAU1AP, TXLNA, TXNDC12, UBE2J1, UBIAD1, YARS1, YIPF1, ZBTB17, ZBTB8A, ZDHHC21, ZYG11B

Column: 13073_2018_Article_597.nxml--Untreated
Caption: untreated, treated for 3 weeks, treated for 6 weeks, or treated until progression. Table **1**  DawnRank analysis of entinostat-treated MMTV/Neu samplesGeneJUNJAK1CDC42CDKN2ALCKTGFBR1LRP8ZBTB17TLE1LYNRBBP4
Genes (11): ACTN1, ARF6, CALM1, FBLN5, FOS, FOXA1, HIF1A, HSP90AA1, MAX, NCOA1, NFKBIA

Column: 13073_2018_Article_597.nxml--Entinostat-resistant
Genes (11): CDC42, CDKN2A, ERBB2, JAK1, JUN, LCK, LYN, MAP3K7, RBBP4, TGFBR1, ZBTB17

Column: 13073_2018_Article_597.nxml--Unnamed_6
Genes (11): CDC42, CDKN2A, JAK1, JUN, LCK, LRP8, LYN, MAP3K7, RBBP4, TGFBR1, ZBTB17

Column: 13073_2018_Article_597.nxml--Unnamed_9
Genes (11): CDC42, CDKN2A, JAK1, JUN, LCK, LRP8, LYN, RBBP4, TGFBR1, TLE1, ZBTB17
